Paper: PMC5577301 (part 2 of 2)
Gene lists read by software from the paper's tables and supplementary files (Rummagene). Names were converted to human gene symbols, whatever the organism studied; row order is not kept.

Column: in-17-237-s001.xls-AR_downregulated_DEGs-Liver_GSE13440_GENE
Caption: DEGs of each experimental set for later signature gene identification in condition of AR (**Supplementary Table 1**)  Supplementary Table 1Details of DEGs in AR and TOL
Genes (200): MYOD1 KCMF1 KAT2A RAD9A SNRPE SLC27A2 SYNGR4 HIGD1A SLC29A1 ACO1 MOS SELENOW RIN1 TMEM126B USP19 LBP POLG2 FDX1 C11orf58 ATXN2 NFRKB DNAJA4 GABARAPL2 ORC1 BCAP31 MID2 ACADS BSG RASD1 TMEM144 IL13RA2 PEX16 ARR3 CCDC22 ARRB2 CSDE1 VENTX PPIAL4A DPH1 NR1H2 WARS1 GPX1 SRP54 AVPR2 UBE2V2 TBX21 BCL2L11 RALGPS2 B2M BCKDHA NOL4 APCS TIMP1 TUBA1B PTBP1 COL10A1 FZD4 GIPC1 PDIA4 PCDHB7 SERPINA5 ZNF16 ATP6V1E1 NUDT5 CCNC LPA MYO16 VSIG4 CLNS1A CPOX RPS18 ZNF189 SOX13 CGRRF1 ZNF426 SDHC HBZ RGCC SIRT5 ACTB G0S2 MTMR14 PDGFRL RAB3D WASHC2C FCGR3A CD209 EEF2 MAOA ATF4 KDELR2 IFT122 CYP27A1 BDKRB2 SMOX CTSB REXO2 LY86 DBH BCL2L1 PLA2G6 TSPAN15 INSL3 PPP3R1 SQSTM1 ARHGAP26 SERPINA10 TRIM25 HINFP SND1 SLC22A7 UTP11 MXD1 HSD11B1 ATP5F1B UFC1 LGALS4 FADS3 C8G LMBR1L DBI RGS6 PPFIBP2 THBS4 ZBTB3 NRDC TMEM33 PDIA6 SPHK2 ABI3 ATP5MC2 RASL10A FMO5 HPN CPSF6 SORD DMRT2 COPS3 CIDEB MTERF4 APOH DYNLT3 CRYL1 HIVEP3 AGPAT2 ANGPT2 PLAAT3 MRPL39 RAMP3 GPRIN2 ITPR3 SLC38A3 CCR1 ORMDL3 MTM1 SIGLEC8 UBE2L6 PRM1 ACR AMBP FAM50B CD9 NDRG1 CYLD EEF1A2 APOC3 ALG5 MDFI DAD1 CRYBB3 DOK5 PGAM1 RNF25 NDUFAF1 KDELR1 ECM2 LRRC14 LGMN CLEC10A SMARCD3 GDPD3 ZNF207 DNAJC6 GPR37 UQCRFS1 COLGALT2 CEBPA DIO3 RDH8 MAF EFNA3 PC NCAPH2 CLCN2 PFKFB1 TFR2 ARL17B HECA XPO1 TINAG

Column: in-17-237-s001.xls-Tol_upregulated_DEGs-TOL_GSE14655_INT_GENE
Caption: DEGs of each experimental set for later signature gene identification in condition of AR (**Supplementary Table 1**)  Supplementary Table 1Details of DEGs in AR and TOL
Genes (156): ZNF229 CD40 NR3C2 CD40LG GATA3 TSPAN3 ABHD12 RGS1 AMIGO1 FHIT IGLL1 FA2H MAL CCR6 PNOC DPP4 SDC1 RPS27A FCRL5 IFNLR1 DNASE1L3 COLGALT2 AKR1C3 DTX1 CLC UBE3D SPTBN1 TP63 AFF3 CCR7 HLA-DOA FCER2 LYPD1 IL21R HPCAL4 HLA-DOB DDR1 WDR54 BTLA CD79A SWAP70 CCL23 CD22 ICOS CD200 CKB IGFBP4 NR4A1 ZRANB3 THAP2 FOXJ1 LDHB GNG7 QRSL1 PRICKLE1 PLEKHA4 CD6 HLA-DPB1 OCIAD2 PTPRCAP ATP8A2 SLC29A1 IL7R GPR183 LEF1 CHI3L2 RPL14 LINGO2 TMEM176B BEX5 BLNK CDKN1C PCDH9 STAG3 PLEKHA1 ZNF17 ZBTB32 CD79B PTPN13 CELSR1 LTB DNAJC18 HLF SLC30A4 BLK ABLIM1 TCL1A HRH4 NELL2 RPS21 DNTT PTGDR2 EBF1 IL4 FADS3 JCHAIN CD7 AQP3 EIF2AK3 CD19 DCAF4 PDE8B IL2RA MS4A1 ZNF549 TRAF1 PALM2AKAP2 MRAS NOSIP GREM2 ALDH7A1 IRF4 IL7 HINT1 SH2D1B TBC1D4 SLC7A8 PLCG1 CD52 RPS6 TCF4 RTTN TCF7 SLAMF1 ARVCF PMP22 IL23A CD83 GATM FCRL2 FCRLA RHOH CD2 GLDC BCL7A CD180 IGFBP3 TKTL1 LAT CLIC3 CALML3 RPL23 CD28 EEF1D CTLA4 FANK1 PLEKHG1 POGLUT3 CD247 ASB2 VMO1 OLIG2 HS3ST1 SPON1 ADAMTS4 NDUFC2

Column: in-17-237-s001.xls-Tol_upregulated_DEGs-TOL_GSE22229_GENE
Caption: DEGs of each experimental set for later signature gene identification in condition of AR (**Supplementary Table 1**)  Supplementary Table 1Details of DEGs in AR and TOL
Genes (164): CD69 CCR3 PAX5 E2F5 TMEM267 HLA-DOB GZMB CDCA7L IGLL5 IL2RB ZC3H12D BEX5 THEM4 SLAIN1 SNX9 AGPAT5 RFC4 TAF1A BIRC3 MSANTD2 IMPDH2 CRYZ CD200 DYRK2 GATA3 GPR18 CD27 CCR7 CLIC3 HBG1 TPD52 LAX1 CD247 NAP1L3 ZNF600 SP140 CDKN1C KBTBD8 ZNF260 CD83 NUP35 TGFBR3 CETN3 PRSS33 TSPAN13 DACT1 ATP6V0E2 GTSF1 BLNK TKTL1 C12orf57 NOG ZNF83 STAP1 PPP1R16B PRF1 ADTRP NOC3L BCL11A PCDH9 FCRL2 CD79A PLEKHA1 FLVCR1 MZB1 PRAG1 TXK EZH2 P2RX5 PYHIN1 FGFBP2 CD72 CD19 BEX2 SCN3A DSP ABCB4 NMT2 STRBP TMEM176A KMO GORAB TCF4 FHIT UBASH3A DSC1 CMSS1 DPP4 CKAP2 PTPRK PKIG CXCR5 MSH2 FCRLA PRIMPOL VPREB3 BEX4 S1PR1 ZBTB41 BTLA ICOS PLEKHG1 TSPYL5 DDHD2 SACS JCHAIN CFAP36 FCMR PNOC UBE2Q2 SH2D1B TCL1A CORO2B SIDT1 PPIL3 IL12RB2 GPRASP1 CD22 UAP1 BACH2 RAB30 MEOX1 DIS3L TOP6BL NIBAN3 TMEM263 FCER2 TMEM176B EBF1 GPR183 MS4A1 QRSL1 PKIA NR3C2 CMTR2 FCRL1 TNFRSF17 POU2AF1 PLPP5 CA2 OCIAD2 HLTF SWAP70 LDHB ID3 EXOSC8 CRY1 PIK3C2B KLRF1 CLC ADGRG5 CCR6 MRPL1 GSPT2 ZNF30 PFAS ABCB1 AKR1C3 RRP15 MASTL BANK1 SHPRH PALM2AKAP2 CXXC5

Column: in-17-237-s001.xls-Tol_upregulated_DEGs-TOL_GSE22707_Liver_GENE
Caption: DEGs of each experimental set for later signature gene identification in condition of AR (**Supplementary Table 1**)  Supplementary Table 1Details of DEGs in AR and TOL
Genes (177): CTSW CX3CR1 FGFBP2 KIR3DL1 SH2D3C TPBG KIR3DS1 LLGL2 MYL9 GZMB SLCO4C1 CHN1 KIR2DL2 IKZF3 SDF4 ELOVL6 LGR6 RASSF1 PXN EOMES ADGRG1 ADRB2 POFUT4 FCRLB PSD4 CD160 CCL5 SAMD9L JAKMIP2 CMC1 KIR2DL1 ENPP5 SCN1B PTGDS NFATC2 BNC2 ADGRG5 ZBTB38 PLEKHG3 IL18RAP KLRG1 HENMT1 NEXN SLAMF6 PRF1 PYHIN1 KIR2DL3 PTPN4 PTGS1 FASLG OASL FCGR3B NCR1 RGS9 ORMDL3 AQP10 CHST12 CABP5 RALGDS SH2D1B KIR2DS2 MEIS1 ADAM8 ABHD17A FLT3 KLRC3 CD226 GNLY MATK RBPMS2 RTP4 ITGA2B KLRD1 SH2D2A ABHD17C RGS18 SELP MAD1L1 PTGER4 PTGDR LY6E CCL4 GRHL1 CEP78 JAKMIP1 PDGFRB TMEM192 LSP1 G6PD GUCY1B1 SMKR1 LGALSL NRGN NUAK1 SAMD9 NUCB1 DCLRE1A CLIC3 MYO1G KIR2DS4 MLC1 IL3RA CTBP2 PDGFD SLAMF7 COLQ ITGAL PRSS23 CTSC CST7 RHOBTB3 RAB27B CXCR3 TGFB1I1 HEG1 TPST2 B3GAT1 EXTL2 MINPP1 SIPA1 S1PR5 GZMA LASP1NB GUCY1A1 CMKLR1 TSPOAP1 DLG5 ABI3 LAIR1 SAMD3 TOGARAM2 NMUR1 KIR2DS5 MAST3 KLRF1 DHRS9 KIR2DS3 STIP1 FCGR3A NKG7 TRPV2 BOK GNAL ZSCAN21 NCR3 KCTD10 KIR3DL3 DENND2D KLRC1 APOBEC3C WASF3 APMAP CD7 TUBB1 TBX21 PVRIG PAFAH2 VIT EVA1C XCL1 EGR2 CDK2AP2 FEZ1 CRTAM CALHM2 KIR2DL5A KEAP1 CD247 IL2RB GFOD1 CDKN1C ASCL2 GNG2 KLRC4-KLRK1 PLEKHF1 AKR1C3 TGFBR3

Column: in-17-237-s001.xls-Tol_upregulated_DEGs-TOL_GSE14655_IOT_GENE
Caption: DEGs of each experimental set for later signature gene identification in condition of AR (**Supplementary Table 1**)  Supplementary Table 1Details of DEGs in AR and TOL
Genes (156): PTPRCAP KRR1 DNASE1L3 PCDH9 FASLG UTY VHLL STAG3 SH2D1B ZFP82 EAF2 NKG7 NECTIN3 HSPE1 CNOT7 ZFP14 RPS6 BCAT1 RGS1 CD69 RPL14 RPS27 PLEKHG1 CD22 KLRB1 PPAT MAD2L1 CKS1B CLC POGLUT3 CD2AP LINGO2 RPS4Y1 CXCL8 TXNDC9 KLRC1 MYBL1 THAP2 ANKRD18A CABP7 BLK FAU CASD1 HLTF RPL39L USP45 AKR1C3 PCLAF EBF1 CD200R1 CLIC3 VMO1 SLC16A7 RPS27A TRAT1 GZMK TRUB1 PNOC PLEKHA1 SGCE RABGGTB EIF2A CDKN3 CDC50B TCL1A ETAA1 BLNK RHOBTB3 BTLA NEBL TNFRSF18 FANK1 GPR183 ADAM28 OCIAD2 GPT GPX7 CD79B DNAJC19 IKZF2 JCHAIN FCRLA TSPAN3 PLGLB2 PEX3 RPS21 HINT1 FOXD1 ZNF181 IRAK1BP1 NDUFB1 GZMB EEF1D MYO16 COX6C PPIL3 RPS27L CD52 MLF1 IL7 FCRL2 NR3C2 COX7B IFNG KLRK1 NUF2 GK5 NDFIP2 DDX43 MATK TLR10 GATM KLRF1 RBM3 IL4 MS4A1 CCL4 KDM5D UFM1 SLC25A6 PTGDR2 CD160 AFF3 CFL2 TLX3 CD200 IFNL2 TMTC3 RPL23 RPL30 GABPB2 COXFA4 NME1 PYHIN1 CD48 GZMA ASF1A SSR4 CD3D ZBTB32 HLA-DPB1 PROCR CD24 HS3ST1 TMEM106B ICOS FCRL5 RPL9 KIF5A CENPQ RPL15 TRIAP1 DBI TMEM126B PRSS23 POMC

Column: in-17-237-s001.xls-Tol_upregulated_DEGs-TOL_GSE47755_GENE
Caption: DEGs of each experimental set for later signature gene identification in condition of AR (**Supplementary Table 1**)  Supplementary Table 1Details of DEGs in AR and TOL
Genes (182): SMG6 IL10 CCL4 DCTN1 HRK ESRRB CYP2C18 POLB MYL1 MTCP1 CLCN1 DKC1 CLDN11 RANBP2 KDR PLK2 AASDHPPT SESN3 PTPRD SPACA9 RXRG KIF23 RBM8A CXCL2 FBLN5 ICAM1 IFNA13 PCDH12 NOTCH4 CCL1 PI15 PCDHA6 CCNT1 CLK4 SLC5A8 UBL3 TMEM132A HCCS PTX3 PCOLCE2 STEAP1 FAF2 GJA1 PCDH9 POMP NDUFA1 SLC25A14 SERPINB2 HBE1 TSKS TIAM2 BANK1 E2F5 CEBPZ IL12B WDR6 PAK6 BUB1B PPM1D MS4A1 ACP5 CAMLG SNX9 XPC VCAM1 BMAL1 LCMT2 GHSR CXCL8 CYP2F1 SOAT2 EDA2R PKNOX2 ARG2 CDSN SNAI2 UGCG GPANK1 FABP1 CACNA1D PRKACG AGAP1 EPS8L1 CDK18 TLR10 PDE1C TCL1A TGIF2LX CUL2 BAD CXCL1 ARHGEF10 TSPYL4 CCL3 TANK PDCD1 DGAT2 RIPK2 SAR1B CDK3 HOXA10 NID1 CCN6 AKAP4 SDC1 ADAM28 BLNK SLC6A15 TRIM24 PLCB2 ELF4 ZEB1 ELN KLRC2 CCL2 ESRRA NDUFV2 CENPE MTHFS RAB14 TNFSF9 BLK CCL4L1 TOPORS IL1B HRH1 ADH1B COL9A3 TACR3 ABCD1 G0S2 ZWINT TNNT1 BCL2A1 ALOX5AP DPM1 SYNCRIP GPR183 PIF1 HLA-DQA1 HYAL4 IGL FADS2 YPEL2 SERPINF2 IL4 GRTP1 FFAR2 BCL2L12 CD79A KLKB1 TRIM13 MAGEC1 PTGDS MCHR1 IDS C1orf21 ADAMTS12 GNG5 IL15RA ABCB1 TNFAIP6 KNG1 LMNA IL11 H4C3 UGT2B15 CUL7 AKAP17A TNFRSF10C PMAIP1 RDH8 RECK HLA-DQA2 STAP2 KIR2DL4 TAF4 RARG RPL36 ANGPTL1 CTF1 ABCB9

Column: in-17-237-s001.xls-Tol_upregulated_DEGs-TOL_GSE22707_Kidney_GENE
Caption: DEGs of each experimental set for later signature gene identification in condition of AR (**Supplementary Table 1**)  Supplementary Table 1Details of DEGs in AR and TOL
Genes (137): FCER2 LASP1NB CD19 MZB1 IGLL5 ID3 ST6GALNAC1 MELK CRNKL1 TMEM186 ZNF514 GIN1 ZNF232 ZNF189 PTPRK BACH2 RAB30 KMO CD24 NOG RRM2 FCRLA PAQR8 CD180 RASGRP3 TIPE2 ANKRD22 CD27 E2F5 EGR2 TLR10 PRAG1 BCL11A QRSL1 CLC CXCR5 ZFP3 STAP1 RALGPS2 MS4A3 CDCA7L BLNK TSPAN13 PLPP5 CD79A RTP4 IL4R FRAT2 ABCB4 BCDIN3D BANK1 SLC46A2 BACE2 CD200 GIMAP1-GIMAP5 TNFRSF17 MS4A2 TCL1A UBASH3A ZNF439 NIBAN3 PAX5 PKIG EBF1 ZNF322 CCR7 NOC3L AIM2 MS4A1 DTL AGPAT5 SLC15A2 ADAM28 GEMIN5 IGIP PLEKHG1 POU2AF1 CISH DSP CD72 RUBCNL PTCD2 S1PR3 MFAP1 CD22 GCSAML GTF2E1 ALAS1 TAF4B PNOC GPR18 HDC CEP76 HLA-DOB HYLS1 P2RX5 CPA3 MEOX1 ZNF260 YAE1 SWAP70 KLHL14 VPREB3 CCDC142 CCR3 CR2 FCRL2 CDC20 LDLRAP1 ZNF404 FIGNL1 BTLA MCM2 ZNF200 ZKSCAN4 TRMT1L ZWINT MATR3 FCRL1 CCR6 DLGAP5 SCN3A RMI1 ZNF304 CEP19 UBE2T CHMP7 CARD6 BBS12 PCLAF PCED1B CDKN3 STRBP UHRF1 NFXL1 KBTBD6 LRRN3

Column: in-17-237-s001.xls-Tol_downregulated_DEGs-TOL_GSE14655_INT_GENE
Caption: DEGs of each experimental set for later signature gene identification in condition of AR (**Supplementary Table 1**)  Supplementary Table 1Details of DEGs in AR and TOL
Genes (167): KLF1 PPM1A SRXN1 ST3GAL6 PGM5 MXI1 SPTA1 TANK QPCT MMP8 FPR2 MBOAT2 MAOB ASAP1 IFNGR1 RNASE2 IL18 LYZ AKR1C1 CTSE ARG1 FECH TSPAN5 WNK1 SCARB2 TFEC ABCA1 PLCL2 VMP1 FOXO3 DEFA4 KLF7 FCAR MCTP1 MGST1 PIP4K2A BCL2L1 PIP5K1B OSBPL6 HPR LTF LAMP2 DRC8 SERPINC1 NINJ2 GNG10 MAN1A1 CA4 KANK2 CASP5 ENTPD5 ECE1 CTNNAL1 BEST1 ORM1 OLR1 FLACC1 IL27 FBXL4 BST1 CHIT1 GM2A TSPAN7 SLC26A8 DSC2 GMPR GCLC GADD45A SLC25A37 MKRN1 NCOA4 PDE6H IL18RAP PIM1 ACHE CNN1 KEL COL17A1 CYP4F3 PBX1 SLPI FPR1 STBD1 TLR8 ERG TLR1 NFIA ITGAM LRRN1 LCN2 SLC14A1 MMP9 CD34 KCNJ2 PLEK2 PTPRF MAOA PDLIM7 SELENBP1 NAIP B3GNT5 LHFPL6 CREG1 TAB3 CDA OLFM4 GPR84 MAP2K3 POLR1D FBXL13 FGR GALNT14 OLAH TNFAIP6 ELANE TACSTD2 FZD5 DLD HLX CLEC5A TRAK2 MPP1 MAPK14 SNAP23 ALDH5A1 VIL1 SPP1 NAMPT ANXA3 DGAT2 NFATC4 PLSCR1 CALD1 TNS1 NEDD4L MICAL2 PTX3 INHBA TGM2 RASGRP4 CAMP F2RL1 PPARG CLEC4E EPCAM IL1R1 RNF24 RETN ARHGEF12 ACSL1 LIN7A RAB2B HP BSG IL1R2 AQP1 IL18R1 SFRP1 MANSC1 CEACAM1 ABCC4 FFAR2 DYSF ADM BMP2K NFIL3 ZDHHC3

Column: in-17-237-s001.xls-Tol_downregulated_DEGs-TOL_GSE22229_GENE
Caption: DEGs of each experimental set for later signature gene identification in condition of AR (**Supplementary Table 1**)  Supplementary Table 1Details of DEGs in AR and TOL
Genes (173): MAPK14 PTX3 RAB5C CLTCL1 ORM1 FUT7 OSBP2 TLR5 FCAR LCN2 LTF CR1 ANKRD22 C1QC BMX LY96 ARRB2 OAZ2 ELANE SLPI LIMK2 SLC2A3 FGF13 TUBB2A KCNJ2 OCA2 TNFAIP6 C4B_2 MMP9 SLC37A3 GLT1D1 COL17A1 KLF1 AIM2 OLFM4 GPR84 PGS1 ANXA3 AP2B1 SIGLEC5 CYP4F2 ACSL1 SRXN1 SLC22A4 ARG1 DEFA4 PGLYRP1 PADI4 S100P SULT1B1 VNN1 CD177 PRTN3 QPCT F5 CRISP3 PBX2 FOXO3 YPEL4 TRAK2 VMP1 DYSF RNASE3 CDA RNF24 CNTNAP3 CA4 CNTNAP3B BCL6 YOD1 GYG1 NCF4 GPR146 TLR8 CAMP SMOX CYSTM1 GALNT14 SRPK1 PYGL TSHZ3 IL1R2 PICALM AZU1 F2RL1 ADM RNASE2 TUBB2B STEAP4 TSPAN2 CREB5 GK3 RGL4 LIN7A TSPAN5 IRAG1 IGF2BP2 JDP2 ODAD4 ASAP1 ELAPOR1 MPO LMNB1 KLF5 SBNO2 LRRC4 GLUL CKAP4 SLC26A8 NRN1 PLBD1 G6PD MAN1A1 CASP5 PLEK2 MBOAT2 FPR2 DEFA1 SLC39A1 NFIL3 DGAT2 INSC DSC2 B4GALT5 WDFY3 PFKFB3 SIRPA TFDP1 TRIM58 MCEMP1 RBM38 LILRA3 BBOF1 CHIT1 MMP8 CEACAM6 BEST1 INHBB CLEC4D TUBB3 PLXNC1 TNS1 PPP1R3D DNAJC3 ADGRG3 BST1 NTNG2 KRT1 PXN SFRP2 ARL4A TMEM88 FLOT2 SLC22A15 S100A12 GDE1 ALPL GADD45A MGAM LOC400499 IRAK3 SIAH2 COL9A3 SERPINB10 KCNJ15 CDC42EP3 IGFBP2 ANK1 LRRC70 ROPN1L HP TCN1 KRT23

Column: in-17-237-s001.xls-Tol_downregulated_DEGs-TOL_GSE22707_Liver_GENE
Caption: DEGs of each experimental set for later signature gene identification in condition of AR (**Supplementary Table 1**)  Supplementary Table 1Details of DEGs in AR and TOL
Genes (147): AMN1 PGS1 TBC1D4 ZNF628 SPESP1 RSL24D1 CXCL17 MTX3 TEX44 ATP5MF CPSF6 NR3C2 EIF3E NELL2 CTBS MS4A1 KANK1 PLSCR1 RPS24 ADPRM ZNF101 IGF1R LCN10 MAN2A1 MDM4 EIF3M JADE3 CR2 KLF10 C5orf24 RBM7 BCL10 MSL3 ZDHHC23 EPHB6 FSBP RBM11 GK3 NOG DMRTC1 RPLP2 B4GAT1 CDCA7L NBPF20 PFKFB3 MAN1C1 TAF4B PLEKHF2 RUBCNL KRT72 TMEM123 ZEB1 CR1 HIF1A IFT57 BIRC3 GAL3ST4 TMEM45B COL18A1 LONRF3 MEGF6 TPP2 ALG10B ZNF331 GPA33 RGPD4 PLCL1 TIGD1 PPP1R3E CLK1 FBXO15 ABLIM1 ELF2 KDM6A CFL2 PFN2 ZMAT1 SCML1 GNG10 BNIP3L SLC18B1 SOCS3 LEF1 NIPSNAP3A GPR27 NUCB2 RASGRF2 EDAR DTX4 SPP2 TRIT1 CMTM8 BAG3 PDK1 NFKBIE PLAG1 SLC38A11 PDE3B BEX2 GPRASP1 FAAH2 CDX4 TCP11L2 TRPC1 SYPL1 RBM4 BACH2 MAD2L1 TMEM272 SUCLG2 ATP1A1 SERINC5 DPEP3 IER3 SLC16A10 RNF157 MAML2 NECAP1 PLEKHG1 AMY2B VCPKMT RCAN3 FAM76B ABHD13 POU2AF1 PIM3 RPL38 GPCPD1 NRCAM CAMK4 SLC9A7 F2RL1 RAB30 PLPP5 SIAH1 ZC3H12D VSIG1 RNF5 EDA2R ITGA6 NIBAN3 LAMA5 RNF138 EPHX2 NT5E PPIL4 RNF175

Column: in-17-237-s001.xls-Tol_downregulated_DEGs-TOL_GSE14655_IOT_GENE
Caption: DEGs of each experimental set for later signature gene identification in condition of AR (**Supplementary Table 1**)  Supplementary Table 1Details of DEGs in AR and TOL
Genes (187): TLR2 IFITM2 MGAM IL17RA IL4I1 SELP NHSL3 CD163 CTSS PLSCR1 OAS1 CEACAM21 HMOX1 ITGA5 MTMR14 TSPAN7 LTBP4 CTNNA1 CSF3R ANKFY1 BRD3 FZD5 KIF3C SLC2A9 ASAP1 UNC5B APOBR ANXA5 RNF24 CDH2 EPS8 MAPK14 HLX BEST1 TAPBP CD300C PIK3AP1 NAGA PIR SVIL HP TLR5 DENND1A HMBOX1 PTK2 SNX27 CARD6 PDLIM7 PROC CLDN10 PKM VIL1 FKBP5 SPTB TGFB1 CACNA1E CD59 CMIP LASP1 TAB3 BCL6 MYOF MPL PML GRN MMP25 MANSC1 SPTLC2 LILRB2 CAMK1D VSIG4 CEACAM1 POLR2A RAB3D CBFA2T3 SAMHD1 PLK2 UBN1 LRRN1 EPHB1 LOXL3 DGKG DHRS9 VWF ACTN4 NLRC4 ITGB5 IFIT1 MX2 ACVRL1 FKBP15 SLC14A1 HGF F2RL1 TACSTD2 PGM5 SORT1 VDR PTPRF FAM13A ARF3 GALNT14 TEP1 F13A1 SLC6A12 ANXA3 HCK ACTA2 FCAR MICAL2 QSOX1 MAOA ALDH1A1 GPR84 DYSF LSP1 FPR2 PLXNB2 ARL11 NLRP3 ACTN1 TNFRSF9 PFKFB3 C2 KIAA0040 HPR MAP2K1 ARHGEF11 ACSL1 SERPINA1 NFAM1 CD82 TLR9 ECE1 HSPA1A PTAFR ITGA2B KANK2 ITGAM CTTNBP2NL OSBPL6 CA4 CASP5 INSR AFF1 STS EMP1 RAP1GAP2 SELL LHFPL2 ZCCHC2 MMP9 MAP3K2 NIBAN2 NADK APBB1IP ITGB2 MAOB SPI1 ALDH2 SLC26A8 NAV3 PECAM1 CPVL RTN1 EPB41L3 LMTK1 SORL1 IL6R DUSP18 F11R COPG1 LRRC18 TIMP2 PDE2A LTBP1 DAB2 MAP4K4 GNAI2 SERPING1 DLGAP4 SLC43A2 CLU TANC2 HIP1 ARG1 B4GALNT3

Column: in-17-237-s001.xls-Tol_downregulated_DEGs-TOL_GSE47755_GENE
Caption: DEGs of each experimental set for later signature gene identification in condition of AR (**Supplementary Table 1**)  Supplementary Table 1Details of DEGs in AR and TOL
Genes (192): LILRB2 DECR1 CCR7 ARHGDIB ANXA5 YWHAZ CAPNS1 FLII VCP OS9 MX2 VCAN SDCBP CPNE3 TXNIP CTSB PRPF8 LCK USP31 MAT2A CNBP TGFBI STXBP3 MAP2K1 DUSP2 CNDP2 CAP1 IGF2 TMX2 MAX CAT LRPPRC SELL PGK2 DNAJB6 MRPL33 CAPN2 CCND3 ALDH1A1 SMAD2 PRKCQ SEMA4D HS6ST1 XRCC6 TBCA KLF10 NCOA1 CD53 ARHGEF1 DEK CD99 LCP1 FGR PABPC3 ANXA4 NCOA4 GAPDH TMED9 HBB RPA1 IDI1 CD8A LUC7L3 PGAM1 ACTG1 F13A1 P4HB CDC7 EEF2 FCN1 SPARC GALNT7 SLC40A1 LRPAP1 GDI2 PHOX2B EIF4A1 ACTR6 FCN2 ZBTB1 ATF4 MRPS14 LDHA CLEC12A ATP5F1A IMPDH2 FCER1A RBM3 CD164 CCR2 PRF1 PTGER2 PF4 PRCP ITGB2 LSP1 CAMP ANXA2 DDB1 MGAT1 SAP30 PNISR PPT1 FKBP1A TSC22D1 PRKCH HSPA8 RAC3 MS4A6A KDM3B WAC ITM2B ITGB1 GNAI2 RNH1 YBX3 OAS1 MCL1 VDAC2 DUSP6 HNRNPM TMBIM6 ENO1 PRKAR1A KLRK1 HCLS1 CYTH1 LY86 RBL2 TAGLN2 AQP3 CMTM7 PRKAR2B CSF1R PMF1 ATP6V1B2 PSAP ARF3 TLR8 APEX2 IMPA2 CLU USP15 SNAP23 SLC2A14 PICALM EEF1G CANX EVL GLIPR1 PIN1 SORL1 PYGL MNDA PPP1CA PDCD6IP ZAP70 PTEN TBXAS1 AP2M1 PPBP MBNL1 CFLAR VNN2 MAFB TPI1 MEGF9 NSA2 EIF3L ATP6V1A PGD NDUFA3 NAP1L4 ECH1 SUCLA2 ACTG2 CDC37 HNRNPK CFL1 EZH1 AHNAK IQGAP2 TMEM230 MEP1B PDIA4 HLA-E TNFRSF4 MT-ATP8 IRF1 SEC24C CASP1 ACTN1

Column: in-17-237-s001.xls-Tol_downregulated_DEGs-TOL_GSE22707_Kidney_GENE
Caption: DEGs of each experimental set for later signature gene identification in condition of AR (**Supplementary Table 1**)  Supplementary Table 1Details of DEGs in AR and TOL
Genes (135): DUSP1 VIM PDE4D DUSP2 PTP4A1 XCL1 BEND2 KLRF1 SYTL2 PLK2 ANXA1 THBS1 EEIG2 F2R CXCL16 PRKAR2B SLC2A3 ITCH CST7 PDGFD IGFBP3 MAP3K8 TENT5C SBDS NR4A2 RGCC CYP51A1 MT-ND6 CREM PRDM1 KCNG2 ADM TUBB2A CXCR4 IRS2 DDIT4 CXCL5 YWHAE TOB1 S1PR5 BHLHE40 CMTM5 CDKN1A CD69 STXBP3 IER3 CLK1 GZMA NKG7 YPEL5 TTC16 TCF15 HNRNPH1 CFH SOD2 CCL4 SH3BGRL2 CDC42SE1 LILRA5 NAP1L5 MYBL1 PDE4B HNRNPL EREG LGR6 TNFAIP3 ELOVL7 AVPI1 EIF5A LGALSL GZMB MCL1 PIGA KLRD1 KLRC3 CD3E MIX23 KLRC4 FOSB NR1D2 ALYREF GABARAPL1 FOS TMEM158 IER5 MAFF SH2D2A DNAJB1 NAP1L3 NLRP3 DUSP5 TREM1 S100A10 MPIG6B STK17B G0S2 CDC42 TIPARP ARL4A TMED2 ENC1 PFKFB3 RNF103 RNASE4 SYTL3 CTNNB1 JUN SIK1 IL18R1 PIK3R1 RNF11 GADD45A IFI6 FOSL2 TPPP3 GNLY SAMSN1 PTS ZFP36 JUNB KLF10 PPP1R15A SLC7A5 CTSW MORF4L2 METRNL PPBP GUCY1B1 MTA2 NR4A3 AREG ID2 CMC1 MTFP1 KLF11
